Paper: PMC11331166
Source: Rummagene, which extracts columns of genes from supplementary tables. Genes are given as human symbols even where the study used another organism, and not in the table's order.

Column: mmc1.docx-3-Gene
Genes (14): SCD FABP4 FASN CD36 IL6 PLIN1 CCL2 IBSP SREBF1 TNFRSF11B ADIPOQ PLIN2 TNF ACACA
